Gene lists read by software from the paper's tables and supplementary files (Rummagene). Names were converted to human gene symbols, whatever the organism studied; row order is not kept.

Genes (16): C1QB, C3, CCL8, CD209, CD3E, CXCL1, CXCL11, FCGR2A, FOS, IFI27, IFITM1, MSR1, MX1, OAS3, SERPINB2, STAT1
Column: v1.xml-Table_2-CR_vs_NR

Genes (20): BST2, CCL19, CCL8, CD83, CTLA4, CXCL11, IFIT1, IL2RG, IRF1, IRF4, ISG15, ITGAX, KLRK1, LY9, MSR1, MX1, PRF1, PTPRC, SELPLG, STAT1
Column: v1.xml-Table_2-Unnamed_4

Paper: PMC6433509
